Source: Rummagene, which extracts columns of genes from supplementary tables. Genes are given as human symbols even where the study used another organism, and not in the table's order.

Genes (44): ZNF749, LMTK3, AJUBA, BORCS8, RPUSD4, TRIAP1, ZNF623, ENC1, HOMER1, SKIDA1, MTCL2, TEX2, INF2, HOXB9, KLF12, ZBTB37, UBP1, FAM120B, ENDOD1, ZNF394, FOXK2, SPEN, GLYR1, MGAT1, HIVEP2, LRIG3, ECHDC1, PDE4B, PRAG1, TMTC2, TAF5L, TRERF1, PALM, HSPA1L, FBXL4, DOLPP1, OXLD1, GCC1, ZFYVE19, ZNF827, BICD2, SMIM13, SPAG5, TIPARP
Column: 41368_2022_202_MOESM3_ESM.docx-0-Gene_symbol
Caption: group when compared with the control; of which 44 were m6A hypermethylated sites (Table **S3**)  Supplementary Table S3

Genes (42): SACK1H, SPAG5, NCOA7, BIRC6, ATXN1L, DIDO1, MAFK, CELSR1, NAA60, PRSS56, ZFP64, ABCA3, YTHDC1, NUAK1, KHDC4, SMIM13, ZNF609, MFHAS1, ARL4D, EPB41L3, PCED1A, RPUSD4, MTCL2, MAGI1, LRRC14, ZBTB37, ZNF12, PWWP2B, PIP5K1C, AFDN, KANSL1L, KIAA0513, MAPT, PRRC2C, HOXB9, KLF12, EEF1AKMT3, CCDC59, TIFA, PPP1R18, MID1IP1, ZBTB18
Column: 41368_2022_202_MOESM1_ESM.docx-0-Gene_symbol
Caption: when compared with the control group; of which 44 were m6A hypermethylated sites (Table **S1**)  Supplementary Table S1

Genes (560): NDUFV3, B4GALT7, NUCLEOLIN, MRPL46, CTSB, SPPL3, FASN, BAG5, TBC1D15, AK1, CDYL, CCM2, KBTBD2, SSR4, UBC, RRAGC, DDX5, CLASP1, GTPBP4, TIMM8A, INTS10, TPM1, SEL1L, CAMK2G, MRPL44, RPL37A, STARD13, ETFDH, XRCC5, GLB1, SHOC2, SMAD2, KPNA2, DBN1, CDC37, PPP2R3A, TRAM2, UXS1, HTRA1, NFKBIE, ARFGAP1, SEC61A1, SOD1, SIAH2, TIMM23, TRMT10C, COPS6, LPIN3, RPS4X, FAM32A, ST3GAL5, HNRNPU, NIF3L1, CLPTM1L, ZNF609, FRYL, TSSC4, KIF3C, PSMA2, PIGO, TAF11, COL4A1, USP47, KHDRBS1, ZC3H11A, URI1, TOMM6, SLC61A1, IDI1, SNRNP25, GSPT1, WDR26, H3C2, LAS1L, HSBP1, BORCS8, STX18, TUBG1, CHML, NSDHL, ZEB1, GEMIN6, USP15, MATR3, DSE, AFDN, APC, NFE2L2, MFAP1, LTBR, LSG1, PAFAH1B2, BAG3, EXT1, MAP3K7, CALU, CTPS1, ITPR2, TRAF2, CELSR1, PRRC2C, POLR3B, ASXL1, DDX6, DIDO1, ING5, MYL6, ZMYND8, GOSR1, UBL4A, AVL9, MRFAP1, UBAC1, NAB1, USP14, LAP3, AGFG1, HAUS7, POLR3E, MLLT3, RPP38, ATXN1L, VTA1, RB1CC1, DCTN2, GUK1, ATP1B1, ADNP, NAA60, YKT6, ARHGAP29, LSM10, U2SURP, OTUD5, NECAP2, IFNGR1, ZNF384, NAA50, NCOA1, AP2A2, SCAF11, HECTD1, ZNF644, TFRC, SCO1, RPS6, ZMAT2, SIRT7, EFTUD2, SNIP1, MLXIP, DDB1, MYL12B, PKM, CITED2, ARPC3, EXT2, ATMIN, CRKL, GDF11, ENG, RAB9A, CHMP1B, CUL4A, DHX36, PIGM, PELO, CTSC, NIPBL, PLOD1, HAUS6, PRPF18, MED19, PSME4, CHST3, HMGB2, S1PR3, C1QBP, B3GALNT2, EIF3L, MARK3, RPS15, IP6K2, MRPS33, ARHGAP17, SETD1A, RIPK1, KLF6, SLC30A1, PAPOLA, CAMLG, HSP90AB1, CDK9, MRPL41, ADAMTS1, MTMR3, EDC3, PLOD2, GPATCH8, CAPZA1, POP4, DERL2, ATG5, MCFD2, COA3, GMPPB, GPX8, THRAP3, CETN2, COX6C, LATS1, SH2D4A, MYC, JUN, EGLN1, CCN2, GOLGA5, MAVS, MCL1, TIMM17A, DYNLL1, CCDC47, PPP1R7, CDS2, NRP2, HSP90AA1, POP5, PAG1, INF2, UVRAG, VCAN, PLEC, EAPP, POLR1F, BPTF, TRIP6, SREK1, KLHL42, CTNNB1, UTP3, POLR1C, ELOA, CCDC93, DNAJA1, INHBA, ITGA5, HARS2, USP4, LAMTOR2, GCC1, MRPL36, CLPB, TMEM43, LDHB, PDCD6, CHD2, GNA12, DCUN1D3, TIFA, PIP4K2B, TCP1, CAPZA2, CCT5, RHOA, MRPS14, ARPC5, ENTPD4, EXOG, SLC39A6, HEXIM1, FZD6, CHCHD1, EPN2, LAMC1, PDHB, CACUL1, RBM17, PRDX1, DNAJC2, CDR2, NONO, ACO2, SUPT4H1, HSP90B1, RPL35A, MRFAP1L1, ABCA3, SRA1, BLMH, TAF12, DNAJB1, NUP50, POLR1B, SEC23A, TAF3, TRIP12, CHCHD3, RNMT, VCP, BCAR1, RILPL1, CNBP, PRPF38A, EPB41L3, BID, EIF3A, SPOP, DDX19A, ATG2B, COA6, TAF7, CSDE1, PDE8A, CORO1C, TUT7, ACTB, SPATA13, SPTBN1, PSMD7, YTHDC1, SUMO3, MPPE1, NMT1, RNF169, PFN2, PDIA6, MRPL50, CLIP1, ENC1, CLU, TRAPPC5, SSR2, CSNK1D, RAB8B, RALB, NDUFS5, IL1R1, KDELR2, COX7A2L, ACTR8, LYN, EIF5B, RPL3, BOD1L1, PPP1CB, ZC3H13, EIF4E2, DYNC1H1, SETD2, UTP15, MED11, USP34, ZFYVE9, CNOT2, PIGV, TRRAP, PIK3R1, MFSD11, HMOX2, ARPC5L, VIM, RAB32, MRPL19, DNAAF10, RAP2A, TP53BP1, SCAF8, NPEPPS, AFF4, CLTB, NFYA, RAC1, BMPR2, TOMM7, S100A10, MYO10, TMEM115, NDST1, PIP5K1C, SERBP1, PCYOX1, NEO1, CNPY2, TUBB, ETF1, ACLY, GAPDH, SYNCRIP, OSTC, PVR, EDF1, EPOR, CCDC86, NME4, KAT5, RBBP6, MXD4, SHQ1, RAB8A, ELAC2, ABCF1, SDHB, PSMB5, DHX16, ZBED6, TCF19, SAR1A, ERC1, VCF1, RANBP2, BIRC6, DYNLRB1, NCBP3, CCT4, FOXK2, SNW1, ATP1A1, ERP29, ATXN2, MTCH1, DNAJB4, MYO1E, SPIRE1, POLL, FOXO1, MAGI1, DCAF5, RBPJ, AKAP13, PHF5A, TUBB6, PHKA1, RSF1, TBC1D20, DDX23, SMG1, LSM1, CALR, PPP1R18, GRPEL1, NPLOC4, VPS33B, SMARCA4, MAP1B, MSMO1, DAP3, PPP2R5E, P3H1, CSE1L, NUP133, CANT1, LTN1, REST, TKT, PSMA5, CCDC127, RAB5A, CHMP7, CISD1, SRSF4, CAV1, TCF3, RPS24, H1-2, ANXA2, PRPF4, PSEN1, SSRP1, UXT, RPLP0, ABL1, MORF4L2, UBE2Q1, MANF, YWHAH, CDC50A, RCAN1, RABGEF1, POLR3H, PLIN3, KIAA0930, SPG7, PAF1, IFNAR1, PA2G4, UBXN1, ERLIN1, DNAJB9, KDM3B, TUBA1B, IRS1, RAB13, WLS, AHNAK2, RRAGA, LPCAT1, PCF11, NADK2, CDK13, TDP1, TFDP1, ERO1A, MAFK, TRAPPC12, STXBP1, NRIP1, KMT2A, COPS2, COG8, RNF8, SEMA3A, ADSL, RBM25, EEF2, CD2BP2, SRPK1, MPHOSPH8, TNFRSF1A, RPL19, GBP2, HARS1, APP, PRPSAP1, ZDHHC16, CPSF2, MRPS7, SPAG5, MED6, POLR1D, BDNF, RPP25L, SRSF5, SNU13, CTBP2, NIP7, TGOLN2, UNC45A, NCBP2, DAXX, TOMM5, AHSA1, PTPN12, TIMM22, HDLBP, COQ6, HSPA2, CDC16, RHOB, COMMD5, CAPN2, FDFT1, ATP5MF, MAPT, NXT1, TPM2, CUL2, ZBTB38, WIPI2, MRPS21, EIF4G1
Column: 41368_2022_202_MOESM5_ESM.docx-0-Gene_symbol
Caption: Information on the differentially m6A-methylated genes in the PPI network is shown in Table **S5**  Supplementary Table S5

Paper: PMC9834262
